Source: Rummagene, which extracts columns of genes from supplementary tables. Genes are given as human symbols even where the study used another organism, and not in the table's order.

Genes (815): IKZF2, LUC7L, CXCL8, S100A6, TAF10, METRNL, TGFBR2, CGGBP1, FRY, NOP53, KMT2E, PHC3, ZNF281, PAPOLA, EIF3K, ACSL4, TSPYL2, KANSL1, LSM7, SRSF2, CHD2, DDHD1, ATP5MG, PSENEN, CORO1A, MARF1, DDX6, GPBP1, APRT, APOL3, CAMK4, PFDN5, FXYD5, RTCB, CALM3, FNIP1, RIN2, AFF4, UBALD2, CTSH, EEF1G, NUCKS1, FEZ1, EP300, BRD1, JAK1, ICAM3, CAND1, ACP5, RALGAPA1, SOD2, PEF1, HLA-DRB5, CD38, EREG, NUCLEOLIN, CYTIP, SOCS3, SF1, SOCS1, NDUFA12, IFIT3, ERAP1, LILRB1, KIAA0040, ABHD17A, MAP4K4, XRN1, SNX10, PLSCR1, AKT3, EVI2B, TTC17, COTL1, SNX8, SPEN, APOL6, CRIP1, TSPO, CCL3, NPIPB5, SF3B5, ETNK1, IRF7, IFI30, RNASET2, FCN1, CFLAR, LMAN2, TNFSF13B, ATM, NBPF9, NKG7, NOL7, ISG15, NAPA, NDUFA2, MYL6, SETD2, MT2A, EIF4A1, RSAD2, PPP1R14B, NAP1L4, JUNB, TRIP12, KAT6A, ZEB2, GYPC, MSL3, IPO5, MX2, GLRX, GBP2, EEF1B2, FURIN, TPT1, DBI, LRRC75A, TOMM7, PSAP, CXCL10, NME2, SIK3, DHX9, MBP, TOP2B, TUT7, IRF9, IFI44, CD46, BIRC2, PDXK, LGALS9, EPM2AIP1, NMI, NDUFB7, BACH1, KIAA0232, COX6A1, NBPF19, DRAM1, DOCK10, UQCR11, USP18, PPP1R35, TRADD, DDX60L, JMJD1C, CNP, PIAS1, CD79B, HLA-DQB1, TXNRD1, MIA3, CTSS, SKIL, PRRC2B, ANKRD11, MCRIP1, FNBP1, YARS1, SYTL2, UBB, MAP3K2, ZNF217, ZFAND5, CALM1, CTSB, CLTC, CD28, OAS1, TES, STK24, BCL7C, EIF5B, TOMM6, PPP2R5C, C19orf53, RGS1, SAMD9, SEC11C, APOL2, WARS1, PSMB9, PFN1, PDCD5, TRAF1, IL4I1, CD52, SP3, SERF2, ELK3, TRMT112, GPR183, HSPD1, BLOC1S1, PIM2, TKT, AP2M1, ZNF770, CNOT4, MED13, PDIA3, GSTP1, NACA, ZNF638, SRRM2, SLC44A1, AHNAK, TTC14, PPP4R3A, NUB1, PHB1, DNAAF1, EIF5A, TWF2, TMPO, KDM5A, CD83, CD68, PRDX5, STAT2, HSP90B1, TNFSF10, CLIC1, KIF13A, SPART, SSB, ACOD1, CEP85L, CD96, KMT2A, LAMTOR1, LPGAT1, PSME4, TMSB10, SLC38A1, ST3GAL1, BPTF, ATP5F1E, SLC6A6, COXFA4L3, ELL2, PARK7, ACSL1, UQCR10, HIGD2A, PSMB3, CD48, COX6B1, NIPBL, OAZ1, FCGR3A, CD109, PLAC8, THBS1, EIF3A, ISG20, SAMD3, PPA1, PRDX6, EPB41, NIN, MIF, RIT1, IL18R1, HERC1, N4BP2L2, EIF2AK3, CYLD, IL1RN, ERBIN, SORL1, TMEM165, PPP1R10, KIF2A, BIRC6, TRIM22, RACK1, S1PR4, NDUFA3, FOS, TNFAIP6, CD7, PDS5A, APOBEC3C, PIM3, CHCHD10, IFIT2, ADORA2A, GZMM, SLFN5, IL6ST, GPATCH2L, GDI2, BLOC1S6, UBE2S, DGKE, HLA-A, SERTAD1, CCRL2, ARID4A, RBM48, PEBP1, STAT3, COX7C, FBXL20, CUL3, ARFGEF1, NUMB, FAM13B, SSR4, NFAT5, DDX3Y, NUP98, EIF3G, MZT2A, SLC43A2, PLP2, ZNF207, ZBTB10, SOS1, SHFL, HLA-DRA, ARL6IP4, BCLAF1, SP110, SEPTIN7, ISCU, LCORL, HNRNPU, BRK1, PLEK, VASH1, RBM5, NAGK, ANKRD44, TUT4, EPSTI1, MAP3K20, GBP1, VPS13C, GCH1, SQSTM1, C12orf75, EHD1, HSH2D, PTPN22, PCNX1, UNC93B1, SACM1L, ARGLU1, UBE2L6, RAP1A, TMSB4X, SYNE2, LPAR6, NDUFA1, SPAG9, STK38, CNDP2, PTPRC, GOLGB1, ARLN, RIPK2, NOTCH2NLA, CHCHD2, SCAF11, STAT1, SH3BGRL3, ARHGAP26, CD79A, TNRC6B, CD81, COX8A, GNG5, LIME1, RBL2, CCL4, CXCR4, TYROBP, GUK1, RIGI, COPE, ITSN2, NUFIP2, NCBP3, HLA-F, CYB5R3, PDCD6IP, SRM, BLTP3B, IFITM3, DDX39B, MSR1, CCL3L1, OAS3, C1orf56, ADA, RB1, LTB, PSME1, ATF7IP, CSDE1, XAF1, ATP5MC3, CD55, DNPH1, IFITM2, CBX6, BLTP1, SMDT1, ACTG1, LNPEP, ZFP36L1, ARFGAP3, TBK1, BRWD1, ADAM8, POLR2J3, SAMHD1, ITPRID2, NT5C3A, SEM1, MAP2K2, ELF1, FYB1, CHD1, H1-4, UBXN7, SLC23A2, CSTB, UXT, TMEM245, LYSMD2, UBA52, NOTCH2, OST4, ITGAV, LILRB2, H1-3, SAFB, SSBP4, RNF168, NKTR, HERC6, HP1BP3, NPEPPS, RNF213, RB1CC1, BAG1, PLAAT4, GAPDH, DCTPP1, OPTN, TYMP, CCL2, TAOK1, CYBA, GALNT10, SPTAN1, PRELID1, MARK3, CCNL2, NDUFB2, MCEMP1, QKI, FAU, BCL11B, ARAP2, SGTB, FCAR, GBP4, DUSP2, S100A11, VAMP8, HIPK2, SLC5A3, CCL7, SLAMF7, USP33, BICDL1, CMTM7, CLEC2D, PCSK7, WAC, ITK, SF3B1, SAMD9L, VPS51, AHR, EIF4G2, IGSF6, LEPROTL1, CST3, OAS2, FCRL3, PML, RABAC1, RBCK1, LEF1, IL32, ZEB1, LY6E, TESPA1, H3-3A, HELZ, IFI44L, YBX3, CCDC85B, NBN, RORA, UBL5, IFIT1, HIVEP2, IL7R, IDO1, PAK2, CXCL11, CCNL1, TRAT1, HLA-C, IFNAR1, TNKS2, LGALS1, TPP2, GRINA, ANKRD22, UBE2R2, CREBBP, GTF3A, CDC42SE1, SSR2, ABCA1, UQCRH, PYURF, MYL12A, RANBP1, PPP4R3B, MARCHF7, ASH1L, SLC25A37, CD63, TMA7, HLA-DPB1, EDF1, LBH, PSMB4, EIF3I, CCSER2, IL3RA, SMCHD1, MYD88, BAX, KMT2C, CD40, SMG1, IFIH1, NPAT, LCP1, B4GALT1, AP2S1, SLC25A6, ACAP2, PHPT1, OASL, VAPA, PASK, LYST, CYP1B1, RANBP2, TAX1BP1, GPCPD1, FAM107B, DGKA, MTSS1, CMIP, NINJ1, CDK13, C1QBP, EIF3D, PPP1R15A, UFC1, SEC62, ZFYVE16, CCL5, PICALM, FOXP1, AFTPH, RAPGEF6, LGALS3, HIPK3, KCTD20, DDX17, HSPA5, MALT1, CANX, RBX1, GPSM3, TRIR, PDE3B, BZW1, RAB8B, TM9SF3, BCL2A1, PPM1K, RBM25, IFI35, TMOD3, ENO1, CYTH1, PCM1, PSMB8, ROCK1, NOTCH2NLC, CLDND1, CHD8, GIMAP7, TUG1, ABLIM1, GIMAP4, DYNLT1, TNIP1, CD9, SOS2, TMEM131L, AGO2, CHMP2A, MZT2B, GSDMD, TMEM273, NFKB1, PILRA, SLC7A11, PSME2, BNIP3L, RAC2, GLS, C1orf122, CTSZ, CD47, THEMIS, USP47, PPP1CA, ZC3H7A, PSMA5, DRAP1, BRD4, ANKHD1, TIMP1, ZNF267, BANF1, MGAT4A, ADGRE5, CDC50A, ZMYM2, DCP2, CEP350, TLE4, FKBP8, IFI16, MED13L, ANXA2, NHP2, BST2, FRYL, RESF1, AAK1, ZNF33A, XYLT1, RIPOR2, TCP11L2, GPRIN3, IFITM1, LAP3, ANKLE2, CD44, PMEPA1, MSC, CLMN, SETX, ATP6V1F, HLA-DQA1, SLC38A2, COX4I1, BIRC3, APOBEC3G, SHOC2, COX6C, GADD45B, ORAI1, GNAS, CRYBG1, MX1, HCST, ZNF292, PHF3, OGA, AIF1, HLA-DPA1, ATF5, HERC4, ITM2B, NME1, PABPC1, NFE2L2, CNST, MATK, CD69, BACC1, EIF3F, CCNH, ATP5F1D, PNRC1, STAG2, SEPTIN2, HLA-DMA, ATP13A3, IFNGR2, GPAT3, BID, IL1B, BBLN, SFPQ, PSMB10, EPB41L3, WDR26, CREBZF, ATF3, CCR4, CFL1, HNRNPC, ADNP, EIF2AK2, CD93, IKZF3, ZC3HAV1, PTPRJ, PSMD8, MAPK1, GMFG, IFIT5, SH3BP5, NDUFAF3, SPTBN1, ATP5ME, UBR5, LAMTOR4, PKIA, RNF19A, TUBGCP2, APOBEC3A, TET2, SMARCA2, USP34, CEMIP2, TGM2, SAT1, MGST1, SDC2, CSGALNACT2, CMPK2, TRAPPC1, EDEM3, NDUFB10, TMED5, HERC5, COXFA4, NMT2, HELZ2, METTL26, ANXA1, STK4, JARID2, PSMB7, CCL4L2, TASOR2, CIB1, TUBA1B, LSP1, PNPT1, B2M, ASXL1, KRTCAP2, POMP, CCT7, HLA-DRB1, UQCRB, ST6GALNAC4, IPO7, IL10RA, LBR, CD74, REV3L, SUSD3, TUFM, ACOT13, PDXDC1, AHCTF1, LDHA, LRRN3, FYN, COPA, ATOSA, VIM, HIF1A, SIRAL2, IFI6, ATP11B, S100A9, ZNF506, VCAN, VAMP5, CALHM6
Column: 41467_2023_44252_MOESM4_ESM.xlsx-fig_S6-Unnamed_14
Caption: Source Data

Genes (1168): SUN1, CD40, PKIA, SIRAL2, PSMB7, MAFG, LST1, ATP1A1, SMDT1, VAPA, MARCHF7, TRAPPC1, FAM107B, EIF1, H4C3, TNFRSF1B, NMI, ARFGEF1, TMEM245, KCTD20, CYP2R1, CXCL9, PSMB4, EID3, PTPRC, NDUFS5, PPIB, NBDY, PPP4R3B, PLP2, PSMB8, IFI6, DDX17, IFNGR2, SERINC3, STAT3, WDR1, CNST, IDO1, GNG10, DDX3Y, MICOS10, SMIM26, BRD1, ASAP1, RNF149, MZT2B, CPNE1, POLR2J3, SEPTIN2, ZNF292, H3-3B, TMA7, PPP2R5C, DECR1, ATXN2L, CIRSR, PRKCH, RABAC1, PITPNC1, HECA, CASP4, HINT1, NKG7, PFDN5, ABCG1, COPE, ACTR3, CNOT6L, CYTIP, AGO3, YWHAE, CSNK1A1, BTG2, AGO2, TNFSF13B, FAU, BST2, DDX5, IFI44L, DMTF1, IL1B, GK, DNAJB14, SAMD9, SLC39A10, S100PBP, NCS1, IFITM3, IPO7, UBA52, PSME4, TNRC6B, HIPK3, DUSP4, KLRK1, BANF1, GPR174, JARID2, SSH1, LITAF, TRAPPC5, BCL2, MCL1, MANBA, MAP3K8, PBDC1, GOLGB1, ERAP1, GBP5, ANKRD44, ANKLE2, AAK1, BLTP3B, GPR183, MYD88, IFIT1, MYL6, NFE2L2, SLC25A37, HOOK3, SSR1, DNAJA1, HNRNPDL, PCNX1, SF1, NUCKS1, BATF3, DRAP1, PPP1CB, IL6ST, AMPD3, BPGM, DBI, ATP11B, PLAAT4, MANF, SAMSN1, EREG, VAMP8, UBR5, CD28, EP300, CEBPB, NEXN, SHOC2, NDUFB10, USP7, IL4I1, AP2S1, ZBTB1, PRKAR2A, CD274, PSMD1, CARD16, CFL1, LRCH3, SPINT2, BACH1, BIRC3, ITPR1, ASXL1, USP12, ISG15, KMO, NPAT, WASF2, NIPBL, CD300E, ETF1, MPC2, SPTY2D1, CD6, PTGES3, RBM5, FBXO6, H3-3A, SLC43A2, APOBEC3A, KDM1A, TTC17, USP25, NDUFB3, LYZ, CCNH, GMFG, XRN1, BICDL1, CRYBG1, HELZ2, CD5, WARS1, CST3, KDM2B, NPC2, URGCP, CHCHD2, BLOC1S6, PDCD6IP, MIA3, TSPO, BRWD1, IQGAP2, GLS, CD44, SDC2, LUC7L, S100A6, F3, ABLIM1, CRLF2, ADAR, BRAF, PDK1, NDUFB8, QKI, SAMHD1, PLAC8, IGSF6, KCTD12, SPTAN1, FNBP1, NKTR, HIF1A, LSM7, CCL4L2, SLC25A6, HIVEP1, NFKBID, GSK3B, RSL1D1, ACSL4, KLRG1, PIK3CB, PSME2, IL1RN, SFPQ, CLDND1, CAND1, STAT2, SF3B5, EWSR1, GPRIN3, LCORL, ANXA2, ATP5PD, ALKBH7, TNFRSF21, YARS1, CUTA, ATF7IP, LGALS3BP, CD68, SECTM1, TNFRSF14, HLA-DPA1, IKZF2, METRNL, HERC5, OAS1, CASP10, DYNLT1, UQCR10, CD69, ATP5F1E, COX6A1, LGALS8, LTB, FOXO1, KIAA0040, NSA2, SCAF11, PALM2AKAP2, COX6B1, EIF3F, DTNBP1, PTMA, TNFRSF18, DMXL2, ARRDC4, MZT2A, MAP4K4, NOTCH2NLA, ANKRD36, CYTH1, OASL, OAS2, DDX6, LILRB3, ASPH, UQCRH, GATAD2B, STK4, ZEB2, HCST, TOMM20, PSME1, TMEM160, EIF4G2, STAG2, GTF2B, PSMB1, PTGS2, NFKBIZ, ANK3, RAB3GAP1, NEURL3, N4BP2L2, PPP1R15A, SAP18, APOL6, DYNC1H1, NPIPB5, DNPH1, ADD1, KLF6, SLC2A3, GNB4, TGFB1, TRADD, FOXP1, SLC6A6, NOP53, ATXN1, NUP98, BASP1, CCL5, HES4, KLF13, VPS37B, HNRNPC, ANKRD11, ISG20, AIDA, KMT2A, OTUD4, BRI3, HLA-A, PPA1, EEF1G, STK17B, SF3B1, NAA16, PABPC1, RTP4, TTC3, CLIC1, PCED1B, CACNA1A, CREM, PRDM2, ARIH1, RNF125, LACTB, GZMA, SAT1, ATP6V1F, ZNF217, TM9SF3, MVP, MSRB1, HNRNPH1, MAL, EEF1B2, CCL7, EEF2, SEC22B, SLC16A6, TENT2, LYST, TYMP, HLA-B, UFC1, EAF2, EID1, AP1G1, MX2, IFITM1, EPM2AIP1, VPS13C, FBXO34, FAS, HLA-E, CLEC2B, NSMAF, RTCB, LRRC75A, NUMB, RGS1, ZFP36, IRF8, ICAM3, IRF7, FLT1, TNIP3, RNF168, SPTBN1, SP140, THBS1, RAC2, CFB, ZNF33A, PTPN2, TET2, EGR2, BLOC1S1, HSH2D, RWDD1, PPP2CA, NADK, ATP5F1D, TUBB2A, PDE4B, CD48, DNAJC3, MBP, UQCRB, UBR4, NDUFA13, HP1BP3, SREK1, CD38, NDUFB11, SPAG9, PSMA2, SMARCA5, TYROBP, ETV6, MIF, PDXDC1, UBE2S, MT2A, MON2, MAN2A1, ARID5A, EPB41, MAF1, RNF19A, GSDMD, DLD, LSM3, CD7, IKBKB, TAP1, HEATR1, DAD1, PDIA6, RAP1A, ISCU, DAPK1, PPBP, TXNRD1, FYN, MYL12B, LNPEP, RHOA, RELA, CD52, RESF1, BZW1, TSC22D2, NOL7, ATF5, ARLN, S100A9, SSR2, PHB1, EIF1B, PPP6R3, SYTL2, KLF4, RSAD2, PSAP, GBP2, KIAA0232, RNF213, MAP3K5, HSP90B1, ZFP36L1, S100A4, HNRNPF, SQSTM1, CREBZF, SETD2, INSIG1, CD55, EIF5B, NDUFA12, SRSF7, DENND5A, ELK3, BATF2, ATP2B1, PGD, FMNL3, HERC1, DYRK1A, TAF10, MAD2L2, STK38, ST8SIA4, NUB1, MBNL1, PAK2, ACSL1, COX7C, CIB1, XBP1, CCR7, PTPN12, GZMB, AHCTF1, GZMH, LDHA, TCF4, PTEN, NELFE, CNP, SLC30A7, OPTN, PHC3, UBALD2, RHOH, CD63, YTHDF3, SLC8B1, ITGB1, NBPF9, NEDD8, TIAL1, MAGED2, EDN1, EXOSC9, LGALS3, TOMM7, LILRB1, PEG10, TCF7, CD93, USP15, VAMP5, TTC14, HLA-DRB1, FRYL, CDC26, TMSB10, TNFSF10, NDUFB4, HLA-DQB1, PLCL1, NOP10, KLRB1, AIF1, CEBPG, HIPK2, TGFBR3, CSTB, COXFA4, PDE4D, SPEN, NUP58, H2AC19, TRNT1, CMIP, MCTP1, ATP5PF, NDUFA7, SMCHD1, SKIL, F8A1, PRDM1, OGFR, TIFA, TSPYL2, PIK3C3, S1PR4, CDC50A, NCOA7, CCRL2, RIT1, CAPRIN1, ARID5B, NDUFC2, P2RX7, LBR, ATG3, TBC1D15, PHLDA1, HNRNPK, CTSZ, ATF4, SFXN1, PRKD3, STK10, STK26, RAP2C, MSL2, EPSTI1, GPBP1, MYL12A, NDUFB2, AURKAIP1, UBB, RAPGEF6, UBE2L6, CSNK1G3, IL1A, RAB20, SNX10, KLHL24, HAPLN3, SSH2, FYB1, PSMB10, KMT2C, RABGAP1L, EVL, NDST2, PPP1R15B, GNA13, JMJD1C, CCDC85B, CISD3, EIF2AK3, STK17A, ASH1L, PSMB9, S1PR1, CALM3, NOTCH2, ATP5MC3, CCNI, PNRC1, SEMA4D, TOP2B, CD74, PMAIP1, HERC4, PSMA7, EIF3G, LPAR6, KDM6B, LAMTOR4, RBX1, SLC12A6, MGAT4A, IL15, EIF3K, RFTN1, APOBEC3G, APOL3, IL2RA, ZNRF2, CYP1B1, NDUFA2, PRKAR1A, CD3D, WDR26, SEC61B, SMAD2, GBP4, PEBP1, COX4I1, PRF1, CXCL10, KPNA4, MXD1, UBA6, ARGLU1, CANX, OST4, UBE2L3, CEBPD, SELENOK, SLC38A1, PHYKPL, N4BP1, IFIT3, PRELID1, MYH9, IKZF1, SRGAP1, CSF2RB, KRT10, NAP1L1, PJA2, ATP5MG, CD79B, MYO9B, FCAR, EDF1, P2RY14, MKLN1, MCUB, AFF4, SACM1L, TUG1, BIRC6, SLC2A6, ACOD1, CYBB, LGALS1, NIN, ATP5ME, DHX58, ZNF207, SPATS2L, PHF3, NAPA, NUCB2, SDCBP, LYSMD2, ZBTB21, TNKS2, NDUFA11, ZC3HAV1, PSEN1, CMTM8, GSTO1, MBNL2, GUK1, BBLN, ITGAE, CMTM7, PDE3B, ENY2, CXCL8, SESN3, CGGBP1, CD53, CXCL3, RGCC, EIF3D, COA6, IRF1, GSTP1, SPG7, GLRX, LIMK2, BLTP1, PTPN1, CFLAR, HIGD2A, MARCHF6, DYNLRB1, SOCS1, THEMIS, IRF4, SEL1L, RTF1, PGLS, TOMM6, CXCL2, PPP1R16B, ITGB8, LMO4, SUB1, RAB8B, CRIP1, PCBP2, SOCS3, DGKA, OGA, CAPNS1, CD96, CTR9, CXCL11, TRAF1, BAG1, GPR171, SP3, CLEC2D, SIN3A, SMG1, RIGI, CYP20A1, LMAN2, LAP3, ATXN2, PRMT2, SLC5A3, CCL8, USP47, SLC7A11, APOL2, SP110, DNAJB6, NEU4, ZNF91, DDIT4, TRMT112, SSR4, ATM, IRF2, ACTG1, FAM177A1, ETV7, GNG5, CHSY1, ANKH, RORA, IFITM2, EIF4A1, PSMA4, TEX30, CSGALNACT2, GJB2, TALDO1, CCSER2, IFIT2, PIM2, NELL2, UXT, HLA-DPB1, PDIA3, SYNE2, FMNL1, NRGN, SOS2, ETHE1, KDSR, RGL1, LPXN, USP24, RB1CC1, FGD3, MARCKS, NAGK, SLAMF7, LY6E, CAMK4, STAT5B, SEC11C, JAK1, CYRIA, SENP6, PLEKHM3, TRAT1, CCNL2, RANBP2, NDUFAB1, PTGER4, GCLM, AFTPH, TOR3A, LAMTOR2, RACK1, GIMAP7, HELB, MICOS13, CD86, AHNAK, ANKRD12, IL2RB, FKBP5, WAC, IRAK2, RALA, TMEM126B, PMF1, MNDA, NDUFS6, FIS1, PBXIP1, APOL1, TMEM140, ELOB, GTF3C6, GTF2I, SMARCA2, GRN, SAR1A, CISH, MPHOSPH8, NBPF19, PAPOLA, RIPK2, ANKRD22, SOS1, ITM2A, HOMER2, ADGRE5, ELOC, TXN, IL10RA, TUT4, TMED5, C12orf57, ARFGAP3, NOTCH2NLC, SRSF2, ZFYVE16, MALT1, MAPK1IP1L, DHX9, COX5B, NHP2, BCLAF1, PIK3R1, CST7, MCRIP1, MAPK6, IL7R, KIF5B, TARBP1, ITSN2, PARK7, SDF2L1, CCNT2, ZKSCAN1, PTPN22, PPP4R3A, PUM2, PDCD5, HLA-F, NDUFAF3, ZNF451, GPATCH2L, PLD1, CMPK2, HECTD1, IFI16, ATP5MC2, MACF1, COX8A, C1orf56, TOP1, BATF, CCL3, C19orf53, CCL2, GSAP, SMAD3, OSBPL8, CTNNB1, SLC38A2, KLF2, CTNNBL1, NFAT5, PACS1, TMEM165, TIMP1, SRM, ATR, C6orf62, TRIM22, LCP1, CCL4, CGAS, CAPN2, TBC1D7, COXFA4L3, HSP90AA1, CEP350, USP18, NT5C3A, IFI30, EPB41L3, MTSS1, APRT, SNX8, TAF4B, IRAK3, LENG9, BACC1, NECTIN2, HLA-DMA, BAK1, SIK3, NIBAN1, CDK13, OXSR1, DNTTIP2, RIF1, KRTCAP2, FAM174C, SAT2, NENF, ZNF770, WDR83OS, TRIR, INPP1, ZNF281, INTS10, DOT1L, XPO1, FURIN, CXCR4, CALHM6, ARAP2, RB1, NPEPPS, RIPOR2, TAX1BP1, IKZF3, TMEM131L, PURB, PBX4, SBNO2, IQGAP1, IFI35, BTN2A1, POLE4, ARL4C, FCN1, PRDX6, LILRB2, KAT6A, MRFAP1, CELF1, BIRC2, PACSIN2, EIF2S2, SENP7, CTSB, POMP, NFKB1, AP1S2, TBX21, IFIH1, SLFN5, NME2, APOBEC3C, RBCK1, CREBBP, GIMAP4, UQCR11, GBP7, SAMD9L, ETNK1, PSMB6, ELK4, RHOQ, RALGAPA1, RAB31, CTSH, TMOD3, MMP19, HNRNPU, OAZ1, UNC93B1, ATP13A3, CYLD, SMARCC2, EEF1A1, PSMB3, TCP11L2, TC2N, LILRB4, ZMYM2, BPTF, COX17, KANK1, IL15RA, TAOK1, TRAF3IP2, TLK1, COMMD6, IPO5, FCGRT, ZNF638, CHD1, S100A10, ERBIN, CASP1, DAPP1, ITCH, MGAT5, COX7B, CFL2, GBP3, GBP1, VMP1, GADD45B, TP53BP2, NDUFA9, ZNF331, SSB, HSPA5, DEK, SERINC1, CCR4, CUX1, DDX60L, PLCG2, LILRA5, ZP3, MED13, ITK, MTG1, FAR1, DDT, GTF3A, DDHD1, TRIP12, PPP1CA, NDUFB7, DDX3X, ZBTB25, LACC1, TRIM33, CYBA, ZBTB10, REL, LGALS9, MX1, ZC3H7A, CALM1, TMEM123, PCM1, HNRNPA1, NBN, WASHC4, IL27, CLTC, GLUL, TMSB4X, LPIN2, SERF2, HIVEP2, SELENOH, UBXN1, RAP1B, PSMD8, AHR, AKT3, XAF1, HSPA9, GSTK1, GNAI2, RAD23B, KANSL1, ANXA2R, CHD2, HLA-C, EIF5, TPT1, PCSK7, ORMDL2, OGT, PTGER2, YES1, ANKHD1, MAGOH, TJP2, S100A11, SQOR, RNF144B, CNDP2, ESYT2, ZNF267, HLA-DRB5, INHBA, TLE4, NR3C1, POLR2J, GLG1, NACA, CBR1, SMAP2, DDX39B, CEP170, LILRA1, H1-4, DEFB1, MOB1B, SLAMF1, CBLB
Column: 41467_2023_44252_MOESM4_ESM.xlsx-fig_S6-Unnamed_21
Caption: Source Data

Genes (194): NKG7, IRF7, LRRK2, CCL7, JCHAIN, FGFBP2, SRGN, PLEKHM2, OAS1, CALHM6, IFIT3, GBP4, PYHIN1, MX1, ATP5MJ, ISG15, SAMHD1, UQCRB, GNLY, SDC2, HELZ2, IRF9, HIF1A, ITGB1, IL32, APOBEC3G, PNPT1, HLA-DRA, SNX9, PML, PLSCR1, CCL4L2, FPR3, UBL5, GBP1, LGALS1, LSM7, OAS3, FOSB, AUTS2, COX7C, FOS, XRN1, C12orf75, DNAJB1, ZNF92, MX2, EFHD2, TMEM258, ATF3, LMNA, ISG20, RSRC2, XAF1, KRTCAP2, SAT1, IFI6, CNDP2, GGNBP2, C3AR1, OASL, ELOB, HOPX, RNF213, TOMM7, AQP3, IFI30, GLUL, GAPT, MMP19, MT2A, ATP5F1E, S100A6, BLOC1S1, IFI16, EIF2AK2, CCL4, IFIT5, HSP90AA1, OST4, TMA7, IFI44L, COPS9, SAMD9, TMSB10, ANPEP, DTX3L, MAFB, PPBP, NDUFB2, LGALS9, CTSL, IL1B, NR4A2, IFITM2, GBP5, NDUFA3, RSAD2, SAMD9L, TNFSF13B, HLA-DPB1, RGL1, SP110, ATP5MK, CCR1, MTSS1, HLA-DRB1, FABP5, IFIH1, PPP1R15A, CXCL11, CST7, UBA52, CCL2, KLRD1, IDO1, C1orf21, CTSB, MYO1F, ZNF706, UQCR10, HSPA1B, TENT5A, PABPC4, HSPA1A, ZFAND2A, HMGB2, CXCL8, AIF1, H4C3, IL1RN, TYMP, RGS2, MSR1, FAU, OAS2, TSC22D3, CD86, GCH1, GZMH, CCL3, ATP5MG, LY6E, ANXA5, APOL6, UQCR11, STAT1, DDX3Y, IFIT2, HSPB1, TRIM22, ATP5ME, CMPK2, ZFP36, RASGEF1B, DDX60L, HERC5, TUBA1A, UBE2L6, MYADM, DUSP4, EPSTI1, SGK1, SELL, COMMD6, VAMP5, WARS1, SOCS1, CTSC, SMDT1, CRIP1, RIGI, RALGAPA1, APOBEC3A, COX17, IFIT1, ATP5MF, BST2, CHMP1B, IFITM1, ARL5B, CCL5, ZEB2, STAT2, S100A4, GZMA, IFI44, GZMB, SEC61G, TNFSF10, LAP3, PNRC1, KLRC2, COX6C
Column: 41467_2023_44252_MOESM4_ESM.xlsx-fig_S7-Unnamed_17
Caption: Source Data

Genes (125): CCL5, HLA-DRB5, SARAF, GNLY, TNFAIP3, EREG, RSAD2, SAT1, HSPA1B, CALHM6, ZFP36L1, P2RX7, CST7, C12orf75, SAMSN1, PTP4A2, ACOD1, ANKRD22, IFIT3, GADD45B, PHF20L1, HERC5, PLAC8, CD38, IGFLR1, CXCL11, AHNAK, GNG10, WHAMM, IFT57, HSPA1A, BCL2, HLA-DPB1, NEXN, ACTG1, BAZ2A, CD83, TNFRSF9, ITGB1, HLA-DRA, ISG15, ZBTB10, WARS1, IRF1, CHMP1B, SEPTIN6, HNRNPA1, KDM6B, MT2A, IFITM2, INHBA, CD79B, IFNG, SNX9, CKB, SLC38A1, TNFSF10, NKG7, GIMAP7, BATF, ST8SIA4, SLA2, TNFRSF13B, IRF8, JCHAIN, ACP5, GZMH, GBP4, S100A4, CEMIP2, IFITM1, GLIPR1, ZFP36L2, CXCL9, CD7, CCL4, BTN3A2, PDIA6, FGFBP2, P2RY14, VPS37B, CCL8, ATF4, LMNA, APOL2, CCL3, NIBAN1, IL19, PLEK, PLAAT4, KLF2, APOBEC3A, CCL4L2, IFIT2, CYTIP, MSRB1, EDN1, HAPLN3, GRN, CNBP, COTL1, NEURL3, HNRNPH1, PDCD4, TXN, DNAJB1, CRIP1, IFI27, EVI2B, HSPA5, MNDA, SLAMF7, CXCL10, CTSC, GZMB, GPR183, KLRC2, GBP1, ARL4C, NPM1, PHLDA1, GBP5, SOCS1, SPATS2L, PLPP5
Column: 41467_2023_44252_MOESM4_ESM.xlsx-fig_S7-Unnamed_26
Caption: Source Data

Paper: PMC10761850 (part 3 of 3)
